Paper: PMC3626829
Source: Rummagene, which extracts columns of genes from supplementary tables. Genes are given as human symbols even where the study used another organism, and not in the table's order.

Column: 1471-2350-14-41.nxml--Gene
Caption: are directly or indirectly related to those of the known CdLS genes (NIPBL, SMC1A, SMC**3**)  Potential functionally relevant genes residing in regions showing imbalances in patients with CdLS-like phenotypesCEP250DSN1MAD2L2APITD1/CENPnSRECQL5ANAPC11MED16MBD3
Genes (7): MED16, MBD3, MAD2L2, RECQL5, DSN1, ANAPC11, CEP250
